Source: Rummagene, which extracts columns of genes from supplementary tables. Genes are given as human symbols even where the study used another organism, and not in the table's order.

Genes (21): GDPD3 YPEL3 QPRT TBX6 TMEM219 MAZ CDIPT SEZ6L2 HIRIP3 ASPHD1 PRRT2 SPN MVP TAOK2 ALDOA PPP4C KIF22 TLCD3B KCTD13 MAPK3 DOC2A
Column: v1.xml-Table_1-Gene

Paper: PMC3160635
